Gene lists read by software from the paper's tables and supplementary files (Rummagene). Names were converted to human gene symbols, whatever the organism studied; row order is not kept.

Genes (30): CAMK2B ARID2 CEP104 ARX CIC ALKBH8 AFF2 CLCN4 CELSR3 CAMK2A ARID1B ADAT3 ANK3 BRWD3 AP1S2 ANO4 CC2D1A CDH15 CAMK2G FERRY3 BICRA ARID1A BCL11B CASK ATP2B1 ASH1L ATP6AP2 APC2 AP2M1 CACNG2
Column: 12920_2026_2422_MOESM1_ESM.docx-0-ACSL4

Genes (29): FMR1 DPF2 FAM50A FMN2 EHMT1 FGF13 EDC3 ELP2 DEAF1 FBXO31 DDX3X EIF2S3 DYRK1A CRADD DPP6 CUL4B CTNND2 CRBN EIF3F CNKSR2 DLG3 DIP2B EPB41L1 FRMPD4 EEF1A2 DLG4 FGD1 CERT1 CTCF
Column: 12920_2026_2422_MOESM1_ESM.docx-0-CLTC

Genes (29): KDM5B HUWE1 KDM4B HCFC1 GLRA2 HIVEP2 IL1RAPL1 GRIA1 HERC2 HDAC3 KIF4A HNMT KMT2B KLHL15 KDM3A GDI1 KCND1 HNRNPH2 KCNQ5 IMPA1 IQSEC2 HS6ST2 GRIA3 GRIK2 GRIN2B GATAD2B KDM5C IGBP1 KANSL1
Column: 12920_2026_2422_MOESM1_ESM.docx-0-FTSJ1

Genes (19): LAS1L LINS1 MED13 LMAN2L MECP2 DOCK8 MID2 METTL5 MED23 KPTN MBD5 MAGEL2 KIRREL3 MAN1B1 KMT5B METTL23 LINGO1 MBOAT7 MED12
Column: 12920_2026_2422_MOESM1_ESM.docx-0-KMT2C

Genes (22): NDST1 PHF8 NONO PHF6 NKAP NEXMIF NAA20 PACS1 OPHN1 PAK3 MRTO4 NAA15 OGT CLIC2 NSUN2 PIDD1 MYT1L MYO9A NBEA NUS1 MSL3 RAB40AL
Column: 12920_2026_2422_MOESM1_ESM.docx-0-MRT35

Genes (29): SETD5 SLITRK2 RPL10 SLC6A17 POLA1 SMARCB1 RFX7 RAC1 SMARCE1 SETD2 PPP1R3F RLIM SMARCA4 SETBP1 SMARCC2 RSRC1 POGZ RUSC2 RPS6KA3 PRSS12 PRPS1 SMS SMARCD1 RBMX SLC9A7 SLC9A6 PQBP1 RAB39B SET
Column: 12920_2026_2422_MOESM1_ESM.docx-0-PIGC

Genes (30): TBL1XR1 USP9X TTI2 THOC2 UBE2A TAF2 TLK2 SRRM2 TNIK SYN1 SYNGAP1 TECR TRMT1 STEEP1 TAF13 TPR TUSC3 TRAPPC9 UPF3B SYP ST3GAL3 TRIO STAG1 TSPAN7 WDR11 TAF1 USP27X SOX4 TH WASHC4
Column: 12920_2026_2422_MOESM1_ESM.docx-0-SOX11

Paper: PMC13632391
